Paper: PMC8329951
Gene lists read by software from the paper's tables and supplementary files (Rummagene). Names were converted to human gene symbols, whatever the organism studied; row order is not kept.

Column: FEB4-11-2095.nxml--AccID; FEB4-11-2095.nxml--Gene_name
Caption: Next, ROC analysis (Fig. 5A and Table **4**)  The AUC values of nine key biomarkers are calculated by drawing the ROC curveIL1BCSF1RCD38NR1H3DPYSDDOHDCCADKCND3
Genes (23): OMG, NOL4, OTUB2, CCL2, LRRC56, PLAU, SLC37A2, SPC24, SUSD4, PODXL, ADORA3, C1orf87, CCR5, ARSH, GOT1L1, ACY3, FABP5, ANKRD29, LOXL1, DPYS, CYTL1, DRAXIN, AXIN2

Column: FEB4-11-2095.nxml--Name
Caption: Next, ROC analysis (Fig. 5A and Table **4**)  The AUC values of nine key biomarkers are calculated by drawing the ROC curveIL1BCSF1RCD38NR1H3DPYSDDOHDCCADKCND3
Genes (9): CAD, CD38, CSF1R, DDO, HDC, DPYS, NR1H3, KCND3, IL1B
